Paper: PMC12784948
Gene lists read by software from the paper's tables and supplementary files (Rummagene). Names were converted to human gene symbols, whatever the organism studied; row order is not kept.

Column: gkaf1506_supplemental_file.pdf-5-Reverse
Genes (7): SLC4A1, HBB, EPB42, ALAS2, SLC2A1, GATA1, TFRC

Column: gkaf1506_supplemental_file.pdf-7-Unnamed_0
Genes (20): TFAM, DNAJC9, RECQL, SMARCAL1, SYNCRIP, SSBP1, WDR76, TOP3A, HNRNPAB, HLTF, MYL12A, DDB2, PURB, DDB1, LIG3, HNRNPR, HNRNPA0, NUP155, WRN, YBX1

Column: gkaf1506_supplemental_file.pdf-8-MYO1G
Genes (20): LYPLA2, RBM39, HNRNPDL, CIRBP, DDX1, RPS11, TREX1, APOBEC3B, SQOR, PFKL, PURA, PABPC1, SERPINB2, UHRF1, RPA3, RTCB, MPG, RPN2, MSH2, RAE1

Column: gkaf1506_supplemental_file.pdf-9-RBM3
Genes (21): RPS7, APOBEC3C, FLOT1, DLST, SRSF7, RFC1, ASNS, SLC25A13, ARPC2, PMPCB, NDUFA10, CAD, ACO2, GLUD1, VAT1, SF3B3, CPT1A, DNM2, SERPINB12, FKBP8, RNASEH1

Column: gkaf1506_supplemental_file.pdf-10-RBM42
Genes (21): H2BC3, FUS, HSPB1, YBX3, PEPD, USP24, MACROH2A1, CLIC1, VARS1, DDX6, MSH3, FADS2, RMI1, SNRNP200, H2AC6, H2AZ2, SRM, TECR, FAH, PSMD3, RCC1

Column: gkaf1506_supplemental_file.pdf-11-ATP6V1A
Genes (13): HELZ, ACTA1, SP3, ARF3, HADHB, EIF4A3, EWSR1, SPCS3, GCLC, BLM, ILF2, RAB10, RARS1

Column: gkaf1506_supplemental_file.pdf-13-TSPAN1_7
Genes (8): KLHL18, LIG1, CDCA3, CHST2, AGFG2, NUDT4, RBM38, BLVRA

Column: gkaf1506_supplemental_file.pdf-13-CDC20
Genes (10): PFKM, TUBG1, GAS2L1, DNAJC9, SLC41A1, MYC, CCNE1, KANK2, UBE2T, SYNGR1

Column: gkaf1506_supplemental_file.pdf-13-MFHAS1
Genes (10): TK1, TRIM10, BIRC5, SH3TC2, SLC38A5, TOMM40, TTLL12, MFSD2B, RCL1, CDCA4

Column: gkaf1506_supplemental_file.pdf-13-NCS1
Genes (8): NCEH1, A4GALT, SLC6A9, PYCR1, CCNF, FADS1, CA2, CDK4

Column: gkaf1506_supplemental_file.pdf-13-HBB
Genes (10): GYPA, HSPA6, OAT, VEGFA, QSOX2, SLC6A8, STAB1, HEBP1, RHD, RPS6KL1

Column: gkaf1506_supplemental_file.pdf-13-ANKLE1
Genes (6): PFAS, REXO2, UROS, E2F2, ELOVL6, DYRK3

Column: gkaf1506_supplemental_file.pdf-13-ACSS1
Genes (8): ESPL1, FEN1, HES6, SPC24, ACAT1, GYPB, TRAK2, AIFM2

Column: gkaf1506_supplemental_file.pdf-13-KIF18B
Genes (7): ERMAP, DNAJC6, GYPE, GUCD1, KAT2B, KIFC1, TANGO2

Column: gkaf1506_supplemental_file.pdf-14-SDC4
Genes (10): RELB, PBK, NRP1, ZHX3, CR1L, KCNC4, FHL2, CHAC1, LIMA1, RAB6B

Column: gkaf1506_supplemental_file.pdf-14-E2F1
Genes (10): AIRIM, HIRA, HSPBP1, IFI16, HIF3A, ADA2, NOS1, RFESD, RCCD1, PCYT1B

Column: gkaf1506_supplemental_file.pdf-14-KREMEN_1
Genes (9): PPFIBP1, PCNX2, CENPA, LXN, MGST3, SYTL4, PRMT6, C9orf40, SLC37A4

Column: gkaf1506_supplemental_file.pdf-14-PCK2
Genes (9): RFXAP, MRM1, CCDC86, RAD54L, TROAP, NEK2, NCCRP1, STX2, TSPAN5

Column: gkaf1506_supplemental_file.pdf-14-KIF26A
Genes (9): APLNR, GRAP2, WDR4, POLR3H, PAQR8, C3, PKLR, BTBD9, CENPH

Column: gkaf1506_supplemental_file.pdf-14-FN3K
Genes (9): BCL11A, SNN, SPRED2, RHCE, S1PR2, PSMB9, CISH, RPA3, GPR155

Column: gkaf1506_supplemental_file.pdf-14-TGM2
Genes (12): GATA1, SRGAP3, RUMY2, PI4K2A, LRRC20, CLCN2, NLN, SCAMP5, BAALC, MECR, CYTH4, H2AC6

Column: gkaf1506_supplemental_file.pdf-15-GPR35
Genes (8): PIK3R3, CCR7, CD70, NMU, TVP23A, SPIB, INPP4B, DHCR7

Column: gkaf1506_supplemental_file.pdf-15-SMIM10
Genes (7): NBPF8, C5AR1, RASA4B, RRAS, RRAD, ACTR3C, VNN1

Column: gkaf1506_supplemental_file.pdf-15-HPGDS
Genes (9): PDE4B, P2RY13, CTH, PEAK3, OSGIN1, MIPEP, TUBB2B, ADAM19, SRXN1

Column: gkaf1506_supplemental_file.pdf-15-PAQR9
Genes (9): SH2B2, GIMAP8, C8orf88, UTS2R, NFAM1, LAMP3, HPDL, AQP3, LRRC25

Column: gkaf1506_supplemental_file.pdf-15-RIMS3
Genes (10): HLX, SORBS3, DLL4, LRP11, DPF3, SPTBN4, HIVEP3, FEZ1, ACRBP, LAMB2

Column: gkaf1506_supplemental_file.pdf-15-GARIN1_A
Genes (7): AOC1, DOCK4, EBI3, B4GAT1, HS3ST1, TPSG1, NR4A3

Column: gkaf1506_supplemental_file.pdf-15-PLK3
Genes (7): TBC1D8, SPATS2L, HDAC9, ACVR2A, RGS6, SIGLEC5, RRS1

Column: gkaf1506_supplemental_file.pdf-15-PLD2
Genes (10): PTGER4, P2RY6, ZNF704, IL1B, BICDL1, PADI2, CXCL14, EDNRB, BEND6, A2ML1
